Paper: PMC13602225 (part 3 of 14)
Source: Rummagene, which extracts columns of genes from supplementary tables. Genes are given as human symbols even where the study used another organism, and not in the table's order.

Column: mmc5.xlsx-Sheet1-Table_8_MDA5946T_-_48_h_control_vs_IFNα
Genes (1919): AAK1 AARS1 ABAT ABCA3 ABCA5 ABCD3 ABCF1 ABHD12 ABHD14A ABL1 ABLIM1 ACACA ACAT2 ACE ACHE ACLY ACP2 ACSF2 ACTB ACTG1 ACTR1A ACTR1B ACTR2 ACVR2B ACYP2 ADA2 ADAMTS2 ADAR ADCY1 ADCY6 ADGRG1 ADGRL1 ADIPOR1 ADSL AFF4 AFTPH AGA AGAP1 AGO2 AGPAT2 AGPAT3 AGRN AGT AGTRAP AHCY AHDC1 AHR AHSA1 AIG1 AKAP11 AKAP17A AKR7A2 AKT3 ALDH9A1 ALG12 ALG13 ALS2 AMBRA1 AMDHD2 AMPD2 ANAPC15 ANAPC16 ANAPC5 ANK2 ANK3 ANKFY1 ANKIB1 ANKRD11 ANKS6 ANO8 ANXA5 ANXA6 AP2M1 AP3D1 APC APEH APIP APLP1 APMAP APOBEC3F APOC3 APOE APOL2 APOL6 APOOL APPBP2 APPL1 AQP3 ARAF ARAP1 ARB2A ARF4 ARF5 ARFGAP2 ARFGEF2 ARFGEF3 ARGLU1 ARHGAP6 ARHGEF10L ARHGEF11 ARHGEF12 ARHGEF16 ARHGEF18 ARHGEF2 ARHGEF40 ARID3B ARID4B ARIH1 ARIH2 ARL15 ARL16 ARL2 ARL2BP ARL3 ARL4D ARL5B ARL6IP4 ARL6IP5 ARL8A ARLN ARMCX1 ARMCX2 ARNT ARPC2 ARPC4 ARPP19 ARRDC1 ARRDC4 ASAH1 ASAP1 ASB1 ASCC2 ASL ASS1 ATG101 ATG2A ATOSA ATP13A3 ATP1B1 ATP1B2 ATP5F1D ATP5F1E ATP5MC2 ATP5ME ATP5MG ATP5PB ATP6AP2 ATP6V1A ATP6V1H ATP9A ATRNL1 ATXN2 ATXN7L3B AZI2 AZIN1 B2M B4GALT3 B9D1 BACE1 BAG1 BAG6 BAHD1 BAK1 BANF1 BAP1 BAZ1B BAZ2A BAZ2B BBC3 BBX BCAR1 BCAR3 BCAS4 BCAT2 BCL2L1 BCL7A BCL7B BCL9L BET1L BEX1 BEX2 BHLHE40 BICDL1 BLCAP BLOC1S1 BLTP2 BLTP3A BLZF1 BMF BOD1 BPNT2 BRD2 BRD3 BRD4 BRD7 BRF1 BRI3 BRI3BP BRPF3 BRWD3 BSG BSN BST2 BTG1 BTG2 BTN3A2 C12orf57 C12orf75 C19orf12 C19orf53 C1QL1 C1orf122 C1orf198 C1orf52 C21orf58 C22orf42 C2CD4A C6orf62 CABIN1 CACNA1C CACNA1H CACNA2D1 CACNA2D2 CADM3 CADPS CALB2 CALD1 CALM3 CALR CAMK2N1 CAMLG CAMTA1 CANT1 CAPN1 CAPNS1 CARM1 CASC3 CASD1 CASK CASTOR2 CBFA2T2 CBFA2T3 CBLN1 CBR1 CBX4 CBX5 CBX6 CC2D1A CC2D1B CC2D2A CCDC149 CCDC167 CCDC50 CCDC9 CCDC92 CCDC97 CCNB1IP1 CCNC CCND1 CCNG1 CCNI CCNL2 CCNY CCT6A CD164 CD24 CD276 CD36 CD47 CD63 CD68 CD74 CD81 CD99 CDC42BPB CDC42EP3 CDC42SE1 CDC50B CDCP1 CDH17 CDK12 CDK16 CDK18 CDK2AP1 CDK5RAP2 CDKN1A CDKN1B CDS2 CEACAM1 CEBPG CEBPZOS CEP350 CERK CERS2 CETN2 CFAP298 CFL1 CFL2 CGGBP1 CGN CHCHD5 CHD7 CHDH CHFR CHGA CHID1 CHLSN CHMP1A CHMP2A CHMP3 CHMP5 CHMP7 CHORDC1 CHP1 CHST12 CHST8 CIRBP CITED2 CIZ1 CKAP4 CLASRP CLCN3 CLCN5 CLCN7 CLDN7 CLEC16A CLINT1 CLIP2 CLIP3 CLMP CLN3 CLN6 CLN8 CLSTN1 CLSTN2 CLSTN3 CLU CLUH CMPK2 CMTM4 CMTR1 CNGA3 CNGA4 CNIH2 CNP CNTNAP2 COA3 COA4 COA8 COL27A1 COL4A5 COL5A2 COLGALT1 COMMD6 COMMD7 COPA COPG2 COPS3 COX16 COX17 COX4I1 COX7A2 COX7A2L COX7C CPD CPE CPEB2 CPNE1 CPNE3 CPQ CRAMP1 CREB1 CREBBP CREBL2 CREBRF CREBZF CRELD1 CRK CRKL CRMP1 CRTC2 CRTC3 CRYBA2 CSDE1 CSK CSNK1A1 CSNK1G2 CSNK2A2 CSRNP2 CSTF2T CTBP2 CTNNBIP1 CTSA CTSB CTSD CTSL CTSZ CTXN1 CUL3 CUL4B CUL7 CWC15 CXCL16 CXXC1 CXorf38 CYB5R3 CYTH1 CYTH2 DAB2IP DACH2 DAGLA DAP3 DAXX DBNL DBP DCAF15 DCAKD DCDC1 DCP1A DCTN1 DCTN2 DCTN3 DCUN1D3 DCX DCXR DDB1 DDIT3 DDIT4 DDOST DDR1 DDRGK1 DDT DDX39A DDX46 DDX56 DDX6 DDX60 DDX60L DEDD DEDD2 DENND11 DGAT1 DGAT2 DGCR2 DGKQ DHCR24 DHRS2 DHRS7 DHX16 DHX38 DICER1 DIP2C DIPK2A DISP3 DLG4 DMAC2L DNAJA1 DNAJA3 DNAJB1 DNAJB11 DNAJB2 DNAJC5 DNALI1 DNASE2 DNM2 DNMT3A DNPEP DOT1L DPF2 DPP7 DPYSL2 DST DSTN DTX1 DTX3L DUS1L DUSP1 DVL1 DYNC1H1 DYNC1I2 DYNC1LI2 DYNLL2 DYNLRB1 DYRK2 DZIP3 E2F4 ECE1 ECHS1 ECI1 ECI2 EDA EDEM2 EDIL3 EEF1A2 EEF1B2 EEF1G EEF2 EEIG1 EFHC1 EFNB1 EFNB3 EFR3A EGR1 EHMT2 EID1 EIF1 EIF1AD EIF2AK2 EIF2S3 EIF3A EIF3F EIF3H EIF3L EIF4A2 EIF4A3 EIF4B EIF4E2 EIF4E3 EIF4EBP1 EIF4EBP2 EIF4G2 EIF5 ELAPOR1 ELF1 ELF3 ELF4 ELL2 ELMO1 ELOVL5 EMC10 EMC4 EML2 EML6 ENPP2 ENSA ENTPD6 EP300 EPB41 EPB41L3 EPCAM EPHX1 EPHX2 EPM2AIP1 EPN1 EPSTI1 ERAP1 ERBB3 ERF ERLIN1 ESD ESYT2 ETNK1 ETV6 EVA1B EVL EXD2 EXOSC6 EXT1 EXTL3 EZR FAM131A FAM181B FAM20B FAM222A FAM234A FAM3C FAM53C FAR1 FARP1 FARSA FASN FAXC FBH1 FBRSL1 FBXL12 FBXL17 FBXO25 FBXO42 FBXO44 FBXO9 FBXW4 FBXW5 FBXW7 FCGRT FDFT1 FEM1B FGF14 FGFR4 FHIP2B FIS1 FKBP10 FKBP9 FLCN FLII FLNB FLOT1 FLYWCH2 FMO5 FMR1 FNBP4 FNIP1 FNIP2 FOCAD FOS FOXA1 FOXJ2 FOXK1 FOXK2 FOXP1 FOXP4 FOXRED2 FSTL5 FUBP3 FURIN FXYD6 FYCO1 FYRD1 GABARAP GABRB3 GALK2 GALNT2 GALT GATA4 GATD1 GBA1 GC GCC1 GCHFR GDF15 GDI1 GFPT1 GGA2 GHITM GINM1 GIPR GIT1 GLA GLIS2 GLMP GNA13 GNAQ GNB1 GNG10 GNG2 GNG4 GNL2 GNL3L GNPTG GOLGA3 GOLGA7B GOLM2 GOLPH3 GOSR1 GPBAR1 GPBP1 GPBP1L1 GPC1 GPD1 GPD2 GPKOW GPR180 GPRIN1 GPSM1 GRAMD2B GRAMD4 GRINA GRK5 GRN GSDMD GSK3A GSK3B GSTA4 GSTP1 GTF2A2 GTPBP1 GTPBP2 GUSB GYG2 H1-0 H1-2 H2AJ H2BC21 H3-3A HACD3 HADHA HAGH HBP1 HBS1L HCFC1 HCFC1R1 HDAC1 HDDC2 HDGFL3 HDHD5 HDLBP HEATR5B HECA HELZ2 HERC2 HERC5 HERC6 HERPUD1 HEXB HEXD HEXIM1 HINT1 HIP1R HIPK2 HIPK3 HIRA HMBOX1 HMGCR HMGCS1 HMGN3 HNF4A HNRNPF HNRNPLL HNRNPUL1 HOXB2 HPN HPS1 HS6ST1 HSD17B14 HSD17B4 HSF1 HSH2D HSP90AA1 HSP90AB1 HSP90B1 HSPA1A HSPA1B HSPA5 HSPA9 HSPB1 HSPD1 HSPH1 HTATIP2 HTATSF1 HTRA1 HTT HUWE1 HYOU1 ID2 IDI1 IDS IER2 IER3IP1 IFI27 IFI30 IFI35 IFI44 IFI44L IFI6 IFIH1 IFIT1 IFIT3 IFIT5 IFITM3 IFNGR2 IFT22 IGBP1 IGF2BP2 IGFBP2 IGSF1 IGSF8 IL17RC ILK ILRUN IMP3 INA INF2 INHBA INO80 INO80D INPP4A INPP5A INS INSR INTS15 INTS3 INTS7 IP6K1 IREB2 IRF2BP2 IRF9 IRGQ IRS2 IRX1 ISCU ISG15 IST1 ITGA3 ITGAV ITM2B ITM2C ITPKC ITPR3 JADE2 JARID2 JMY JOSD1 JUN JUNB JUND KALRN KANSL1 KANSL3 KAT6A KATNAL1 KCNC3 KCNH2 KCNJ11 KCNMA1 KCNS3 KCTD12 KCTD16 KCTD2 KDELR1 KDM2A KDM5A KDM5C KDM6A KEAP1 KHSRP KIAA0232 KIAA0408 KIAA0513 KIAA0586 KIAA1191 KIAA1217 KIAA2013 KIF12 KIF16B KIF1C KIF3B KIF5C KIFAP3 KLC2 KLF3 KLF6 KLHDC10 KLHDC2 KLHDC3 KLHDC8B KLHL24 KMT2D KRT18 KRTCAP2 LAGE3 LAMB1 LAMP1 LAMP2 LAMTOR4 LAP3 LAPTM4A LARP1 LASP1 LATS1 LDHB LEMD2 LEPROTL1 LETMD1 LGALS3BP LGALS8 LGMN LHPP LIMA1 LIMD1 LLGL2 LMBR1 LMF2 LMNA LMNB2 LMO4 LMX1B LNPEP LONP1 LONRF2 LOXL4 LPCAT1 LPIN2 LRATD2 LRCH1 LRCH2 LRIG2 LRIG3 LRP1 LRP1B LRP3 LRPAP1 LRRC37B LRRC41 LRRC47 LRRN2 LRSAM1 LSAMP LSR LSS LY6E LZTS2 M6PR MACF1 MACO1 MACROH2A2 MAD2L1BP MAF MAFB MAFG MAGED1 MAGED2 MAGT1 MALSU1 MAML3 MAN1A2 MANEAL MAP1B MAP1LC3A MAP2 MAP2K2 MAP2K4 MAP2K7 MAP3K10 MAP3K11 MAP3K12 MAP3K15 MAP3K4 MAP4K4 MAP7D1 MAPK1 MAPK4 MAPK8IP1 MAPRE3 MARCHF8 MARK1 MARK2 MAVS MAX MBTPS1 MCC MCF2L MCL1 MCRIP1 MCTS1 MDH2 MDK MED13 MED15 MED8 MEF2D MEPCE MESD MEST METRN METTL9 MFAP4 MFSD6 MGAT1 MGAT4A MGAT4B MGLL MGRN1 MGST2 MGST3 MIA2 MIA3 MIB1 MICOS10 MID1IP1 MIDEAS MIER1 MINDY2 MIPOL1 MKNK2 MLF2 MLLT1 MLLT3 MLLT6 MMAB MMP15 MMP24OS MOCS2 MOGS MORC2 MOV10 MPC1 MSI2 MSL2 MSN MSRA MT-ATP6 MT-CO1 MT-CO2 MT-CO3 MT-CYB MT-ND2 MT-ND3 MT-ND4 MT-ND4L MT-ND5 MTA1 MTA2 MTCH1 MTCL3 MTDH MTSS1 MTSS2 MUC3A MUL1 MVB12A MVB12B MVD MVK MX1 MX2 MXRA7 MYBBP1A MYD88 MYDGF MYEF2 MYG1 MYL6 MYL6B MYO16 MYO18A MYO1D MYO6 MYO9B MYRF N4BP1 N4BP2L2 NACC1 NADK NAPA NAV1 NAXE NBEA NBEAL2 NCKAP5L NCKIPSD NCLN NCOA1 NCOA3 NCOA6 NCS1 NCSTN NDUFA10 NDUFA13 NDUFA2 NDUFA5 NDUFAF3 NDUFAF8 NDUFB5 NDUFB7 NDUFC2 NDUFS1 NECAB2 NECTIN2 NECTIN3 NEDD8 NEFM NEK7 NETO1 NEU1 NEURL1 NEURL1B NFATC2IP NFATC4 NFE2L1 NFE2L2 NFKBIA NFKBIL1 NFKBIZ NGRN NHERF1 NHERF2 NHSL1 NHSL3 NINJ1 NIPBL NIPSNAP2 NKX6-1 NLGN2 NLRC5 NMRAL1 NMT1 NOP53 NOSIP NPDC1 NPLOC4 NR1D1 NR1D2 NR2F1 NR2F6 NR3C1 NR4A1 NR4A2 NR4A3 NRAS NRBP1 NRDC NREP NRSN2 NRXN1 NSA2 NSD1 NSMCE3 NSMF NT5C3A NT5DC2 NUB1 NUCB1 NUCB2 NUDC NUDCD3 NUDT3 NUDT9 NUFIP2 NUMA1 NUP210 NUTF2 NXPE3 OAS1 OAS2 OAS3 OAZ2 OCIAD1 OCLN OGA OGFR ONECUT2 OPTN ORAI2 OS9 OTUB1 OTUD5 OXA1L OXCT1 P3H3 P4HB PACSIN3 PAF1 PALM2AKAP2 PAM PAM16 PANK3 PAPSS2 PARD3B PARK7 PARP10 PARP12 PARP14 PARP9 PARVB PATL1 PATZ1 PBX1 PBX2 PBXIP1 PCBD1 PCDH17 PCDHA4 PCDHB5 PCGF2 PCGF5 PCMTD1 PCNT PCNX2 PCSK1 PCSK2 PCYOX1 PDGFA PDIA3 PDIA5 PDIA6 PDK2 PDLIM4 PDZD8 PEBP1 PEG10 PELP1 PERP PFDN2 PFDN5 PFN1 PGAP3 PGD PGLS PGRMC1 PHACTR4 PHC2 PHF1 PHF10 PHF11 PHF12 PHF21A PHF3 PHGDH PHKA2 PHKB PHPT1 PI4KA PI4KB PIAS4 PIK3AP1 PIP4K2C PIP5K1C PIR PITPNA PITPNM2 PITRM1 PKN1 PLA1A PLA2G12A PLAAT3 PLAGL1 PLAGL2 PLCB4 PLD5 PLEC PLEKHG6 PLEKHM2 PLOD1 PLPP3 PLSCR1 PLXDC2 PLXNA1 PLXNC1 PML PMVK PNPLA7 PNPT1 PNRC1 PODXL2 POFUT2 POGK POLDIP3 POLR1D POLR2A POLR2H POLR2I POLR2L POLR3A POR PPFIBP2 PPIB PPID PPIF PPL PPM1K PPP1CA PPP1R15B PPP1R37 PPP1R3C PPP1R9B PPP2R3B PPP2R5B PPP2R5D PPP3CB PPP6C PPT1 PRDX2 PRDX5 PRDX6 PREB PREPL PRKACA PRKAR1A PRKAR2A PRKD2 PRKDC PRMT2IP PROSER1 PROX1 PRPF3 PRPF39 PRPF8 PRR12 PRR14 PRRC2A PRRG2 PRUNE2 PSD PSD4 PSMB1 PSMB10 PSMB5 PSMB8 PSMB9 PSME1 PSME4 PTBP3 PTK2B PTMS PTPA PTPN12 PTPN9 PTPRF PTPRN2 PTPRS PTPRT PTS PTTG1IP PWWP2A PYGB PYGO2 QARS1 QDPR QKI QPCT QTRT1 RAB11FIP1 RAB11FIP3 RAB13 RAB1A RAB25 RAB26 RAB2A RAB3B RAB3C RAB3D RAB3IL1 RAB4A RAB5C RAB8A RABAC1 RABGAP1L RABGGTB RABL6 RACK1 RAD51D RALGPS1 RANBP9 RANGAP1 RAP2C RAVER1 RBCK1 RBM15 RBM15B RBM3 RBM47 RBP1 RCAN2 RCAN3 RCN1 RDH11 REEP1 REEP5 REPIN1 RERG RETREG2 RETREG3 REXO1 REXO2 REXO4 RFFL RFX3 RFX5 RGL2 RGMA RGS2 RGS4 RGS6 RHOA RHOB RHOG RIC8A RIGI RIMBP2 RIMKLB RING1 RIPK1 RITA1 RMND5A RMND5B RNASE4 RNASEK RNF10 RNF11 RNF130 RNF167 RNF187 RNF19B RNF208 RNF213 RNF31 RNF4 RNF43 ROCK1 ROCK2 RRBP1 RSAD1 RSAD2 RSF1 RTL5 RTL8B RTL8C RTN3 RTN4 RTN4RL2 RTRAF RUBCN RUFY3 RUNDC3A RUSC1 RUSF1 RXRA RYBP S100A10 S100A13 S100A6 S100PBP SAE1 SAMD9 SAMHD1 SAP30L SARM1 SAT1 SAT2 SBK1 SC5D SCAF1 SCAMP2 SCAMP4 SCAMP5 SCARA3 SCARB1 SCARB2 SCCPDH SCD SCG2 SCG3 SCGN SCLT1 SCMH1 SCNM1 SCP2 SDC4 SDF4 SDK1 SDK2 SDR39U1 SEC11A SELENOH SELENOI SELENOK SELENOM SELENON SELENOP SEMA3A SEMA5A SEPHS2 SEPTIN11 SERF2 SERINC3 SERINC5 SERP1 SERPINA10 SERPINI1 SERTAD2 SERTM2 SESN2 SESTD1 SEZ6 SEZ6L SF3A1 SF3A2 SF3B3 SFI1 SGCB SGCD SGSM2 SH2B1 SH3BGRL3 SH3BP5L SH3GL1 SH3GL2 SHANK2 SHB SHC1 SHFL SHISA5 SHROOM3 SHTN1 SIL1 SIM1 SIPA1L1 SIX2 SLAIN2 SLC10A3 SLC12A7 SLC18A1 SLC20A1 SLC25A14 SLC25A28 SLC25A3 SLC25A39 SLC25A44 SLC25A5 SLC25A6 SLC26A11 SLC27A4 SLC29A1 SLC29A4 SLC2A11 SLC2A13 SLC2A4RG SLC30A9 SLC35B1 SLC35F5 SLC35F6 SLC38A2 SLC38A3 SLC38A7 SLC39A1 SLC39A3 SLC39A7 SLC3A2 SLC41A1 SLC43A2 SLC43A3 SLC49A4 SLC4A8 SLC50A1 SLC7A2 SLC7A5 SLC9A7 SLC9D1 SLFN5 SMAD3 SMAD4 SMAD7 SMARCA1 SMARCA4 SMARCAD1 SMARCD1 SMARCD2 SMCR8 SMDT1 SMG5 SMIM29 SMIM32 SMIM7 SMPD1 SNAP29 SND1 SNF8 SNPH SNRK SNRNP200 SNRPN SNW1 SNX1 SNX15 SNX6 SNX9 SOCS6 SORBS3 SORL1 SOS2 SOX4 SP1 SP100 SP110 SP140L SPATC1L SPATS2L SPCS1 SPECC1L SPEG SPEN SPG7 SPIN1 SPINT1 SPINT2 SPR SPTAN1 SPTBN1 SPTBN4 SQSTM1 SRC SRCAP SREBF2 SRF SRP68 SRP9 SS18 SSBP4 SST SSTR1 ST6GAL1 STAT1 STAT2 STAT3 STAT5B STAT6 STK11 STK24 STK39 STMN2 STMP1 STON2 STRAP STRIP1 STRN4 STUB1 STX12 STX17 STX4 STX5 STXBP5L SUMO2 SUMO3 SUSD6 SVBP SYAP1 SYNGAP1 SYNRG SYT13 SYT17 SYT4 SYT5 SYT7 SYTL1 TAB2 TADA2B TAF10 TAF4 TAGLN3 TAOK1 TAP1 TAP2 TAPBP TASOR TBC1D13 TBC1D15 TBC1D20 TBC1D2B TBC1D4 TBCB TBCC TCEAL4 TCEAL5 TCERG1 TCN2 TCOF1 TDRD7 TENM1 TENT5A TESK1 TEX2 TEX264 TFRC TGFBR1 TGFBRAP1 THAP11 THOC5 THRA TIAL1 TICAM1 TIGD5 TIMM10 TIMM13 TIMM17B TIMM44 TIMP2 TIPARP TLK2 TM9SF1 TM9SF3 TM9SF4 TMBIM1 TMCO1 TMED1 TMED4 TMED8 TMED9 TMEM109 TMEM127 TMEM129 TMEM130 TMEM132A TMEM140 TMEM14A TMEM167A TMEM179B TMEM185A TMEM214 TMEM219 TMEM238 TMEM33 TMEM50A TMEM62 TMEM63B TMEM63C TMEM9 TMPRSS6 TMSB10 TMSB4X TMUB1 TNFRSF1A TNFSF10 TNR TNRC18 TOLLIP TOM1L1 TOMM20 TOMM6 TOMM7 TOMM70 TOR3A TP53 TP53BP2 TPGS1 TPH1 TPP1 TPRA1 TRAFD1 TRAPPC13 TRAPPC9 TRIB1 TRIB3 TRIM14 TRIM21 TRIM25 TRIM33 TRIM5 TRIM56 TRIM8 TRIM9 TRIP12 TRIQK TRO TSC22D2 TSC22D3 TSC22D4 TSHZ1 TSHZ2 TSPAN3 TSPAN7 TSPYL1 TSPYL4 TSR3 TTC28 TTC3 TTC39B TTR TTYH3 TUBA1A TUBA1B TUBA4A TUBB2A TUBB2B TUBB3 TUBB4B TUBGCP2 TUSC3 TWF2 TXLNA TXNDC5 TXNIP TXNL4A TXNRD1 U2AF1L4 UBA52 UBA6 UBA7 UBAC1 UBAC2 UBAP1 UBC UBE2A UBE2E1 UBE2H UBE2I UBE2L6 UBE2QL1 UBE2V1 UBE3C UBE4A UBE4B UBL3 UBN1 UBR5 UBXN2A UCK1 UCP2 UFC1 UFM1 UGDH ULK1 UNC13A UNC13B UNC50 UNC80 UNC93B1 UQCRB URGCP USF2 USH1C USO1 USP18 USP22 USP25 USP3 USP30 USP34 USP6NL USP9X UTP6 UVRAG UXT VAMP8 VANGL2 VARS1 VAT1 VAV2 VCF2 VIL1 VIM VLDLR VPS13C VPS26B VPS26C VPS35L VPS39 VPS52 VPS53 VPS54 VPS72 VRK3 VWA5B2 WASF2 WASHC4 WASL WBP2 WBP4 WDFY1 WDR13 WDR73 WDR74 WDR83OS WEE1 WHAMM WHRN WIPF2 WIPI2 WIZ WNK1 WNT4 WSB2 WSCD2 XAF1 XBP1 XIAP XKR7 XPO7 XRN1 XRRA1 YBX1 YEATS2 YIPF2 YJU2B YPEL2 YPEL5 YWHAE YWHAQ YWHAZ YY1 ZBTB20 ZBTB33 ZBTB4 ZBTB45 ZBTB47 ZBTB7B ZC3H15 ZC3H4 ZC3HAV1 ZCCHC2 ZCCHC24 ZCCHC3 ZDHHC18 ZDHHC9 ZFAND1 ZFAND2B ZFAND3 ZFHX3 ZFP36 ZFP36L2 ZFP91 ZFTA ZFYVE27 ZFYVE9 ZKSCAN1 ZMAT3 ZMIZ2 ZMYM3 ZMYND11 ZNF263 ZNF264 ZNF282 ZNF3 ZNF362 ZNF410 ZNF444 ZNF592 ZNF608 ZNF609 ZNF618 ZNF687 ZNF703 ZNF706 ZNF768 ZNF783 ZNF841 ZNFX1 ZNRF2 ZRANB1 ZSWIM9 ZXDC

Column: mmc5.xlsx-Sheet1-Table_9_MDA5946T_-_48_h_control_vs_poly_I_C
Genes (769): ABCA5 ABCF1 ABHD15 ACIN1 ACTG1 ACTN1 ADAM10 ADD1 ADGRF3 ADRA2C AGPAT1 AGRN AGT AHR AIP AKAP11 AKT1 AKT3 ALG13 ALKBH5 ANKFY1 ANKRD17 ANXA5 APC APLP1 APOA1 APOC3 APOE APOL6 ARF1 ARGLU1 ARHGAP35 ARHGDIA ARHGEF10L ARID3A ARID3B ARL2 ARL2BP ARL4D ARL6IP4 ARMCX1 ARPC1B ARRDC3 ASCC2 ASCC3 ASH1L ATG13 ATOSA ATP5MC2 ATP6AP1 ATP6V0A1 ATRNL1 AURKAIP1 B3GNT8 BBLN BCAM BCL2L1 BCL7A BCL9L BICD2 BORCS5 BPNT2 BRI3 BRWD1 BSG BTF3L4 BTG2 C18orf32 C1QL1 C21orf58 C2CD4A CABIN1 CACNA2D1 CACUL1 CADM4 CALM3 CALR CAMSAP2 CAMSAP3 CAPN2 CAPNS1 CARHSP1 CASD1 CBFA2T3 CBX4 CCDC106 CCDC124 CCDC92 CCNC CCND2 CCNI CD151 CD276 CD320 CD63 CD68 CD74 CD99 CDC50B CDK16 CDKN1C CFL1 CFL2 CHFR CHGA CHGB CHLSN CHMP1A CHMP4B CHPF CHTOP CIZ1 CKB CLIP2 CLIP3 CLN3 CLPP CLTA CLU CLUH CMTM4 CNBP COASY COL6A1 COLGALT1 COPA COX16 COX8A CREBBP CREBZF CST3 CSTB CSTPP1 CTNNBIP1 CTNND2 CTSA CTSD CUEDC2 CXXC5 DAP DCUN1D3 DCXR DDB1 DDIT3 DDOST DDR1 DDX17 DDX24 DDX39A DDX54 DEAF1 DENND2A DGKQ DHDDS DMAC2L DMTN DNAJA2 DNAJA3 DNAJB1 DNAJB2 DNAJC5 DNM2 DPP7 DPY30 DRAP1 DTX3L DUSP1 DUSP26 DVL1 DVL3 DYNLRB1 ECHS1 EDEM2 EEF1B2 EEF1G EEF2 EFHD2 EGR1 EIF1 EIF2AK2 EIF2S3 EIF3F EIF3H EIF3K EIF4E2 EIF4G2 EIF4H ELF3 ELL2 EMC10 ENO1 ENSA EPSTI1 ERF ERO1A ETFB EVA1B F10 F5 FAAP20 FAM168B FAM171A2 FAM174C FAM181B FAM222A FAM3A FAM50A FARSA FASN FBH1 FBL FBLL1 FBRS FBXL15 FBXL16 FBXL17 FBXO2 FBXO44 FBXO46 FBXW4 FBXW5 FCGRT FDFT1 FEM1B FKBP8 FLCN FLYWCH2 FOS FOXA1 FOXK1 FOXP4 FTH1 FTL FXYD6 FYRD1 GAA GAB2 GADD45GIP1 GAMT GAREM2 GATA4 GATAD2A GCG GCNT1 GHITM GLA GNAQ GNAZ GNB1 GNB2 GNPTG GOLM1 GOLM2 GPBAR1 GPR107 GPR119 GPRASP1 GPS1 GPS2 GPX4 GRHPR GRINA GRN GSK3B GTF2F1 GTF3C3 GTPBP6 GUSB H1-0 H1-10 HACD3 HAGH HCFC1R1 HDGF HERC6 HES6 HEXIM1 HIGD1A HIRA HMG20B HMGCR HMGCS1 HNF4A HNRNPC HNRNPU HPS1 HS6ST1 HSD17B4 HSF1 HSP90AA1 HSP90B1 HSPA1A HSPA1B HSPA8 HUWE1 IARS2 IDH1 IER2 IFI30 IFI35 IFI6 IFIH1 IGFBP2 IGFBP5 INS INSIG1 INSM1 INTS1 IRF2BP1 IRF2BPL IRF9 IRX1 ISCU ISG15 ISOC2 IST1 ITM2C IWS1 JAZF1 JUN JUNB JUND KAZN KCNJ11 KCTD12 KDM5B KIAA2013 KIF1A KIFAP3 KLC2 KLF6 KMT5B KRT18 LAMP1 LAMTOR1 LAMTOR4 LAPTM4B LBR LGALS3BP LIMK1 LLGL2 LMNA LMNB2 LMX1B LONP1 LPIN2 LRATD2 LRP11 LRP5 LRPAP1 LRRC4B LRRC59 LSM4 LSR LUC7L2 LY6E LZTS2 MAB21L4 MAF MAFB MAGED1 MAML3 MANEAL MANSC1 MAP2K2 MAP3K4 MAP6 MAP7D1 MAPK8IP2 MAPKAPK2 MARCHF4 MARCHF6 MARCKS MARCKSL1 MARK1 MBD3 MBTPS2 MCL1 MCOLN1 MEGF8 MEST MEX3C MEX3D MFAP4 MGAT4A MICAL1 MID1IP1 MIF MKNK2 MLLT1 MLLT3 MMGT1 MMP24OS MORC2 MORF4L2 MPRIP MPST MT-ATP6 MT-CO1 MT-CO2 MT-CO3 MT-ND3 MT-ND4 MT-ND6 MTCH1 MTCL3 MTSS1 MTSS2 MXD4 MYD88 MYEF2 MYL6B MYO18A MYO1C MYRF NAA10 NACC1 NADK NAPA NDFIP1 NDN NDUFA10 NDUFA5 NDUFAB1 NDUFV2 NECTIN1 NECTIN2 NECTIN3 NEU1 NFKBIL1 NGRN NHERF1 NHERF2 NHSL3 NICOL1 NME2 NOP53 NOVA2 NR2F1 NR4A1 NR4A2 NR4A3 NRSN2 NRXN1 NUCB1 NUCLEOLIN NUDC NYAP1 OAS1 OAZ1 OCIAD1 OGA OGFR ONECUT2 OS9 OTUD5 P3H3 P4HA2 PACSIN3 PAGR1 PANK3 PAPOLA PARP12 PARP9 PBX1 PBXIP1 PCBP1 PCDHB2 PCGF2 PCLO PCMTD1 PCNX2 PCSK1N PDGFA PDLIM4 PET100 PFN2 PGAP3 PGLS PHLDA3 PIAS4 PIN1 PINK1 PITPNA PITPNM1 PITPNM2 PKIG PKN1 PLD3 PLEC PLIN3 PLSCR1 PNRC1 PODXL2 POLR1D PPM1K PPP1R1A PPP1R37 PPP1R9B PPP6R1 PREB PREPL PRKCSH PRKD2 PRMT2IP PROC PROX1 PRPF39 PRPS1 PRRC2A PRXL2A PSMC5 PSMD3 PSMD7 PSME4 PSPC1 PTBP1 PTK7 PTMS PTOV1 PTPRN PTPRN2 PTPRU PWWP3A PXN PYGO2 QPRT QTRT1 R3HCC1 RAB12 RAB13 RAB15 RAB1A RAB39B RAB3IL1 RAB5A RAB5C RANGAP1 RANGRF RAP1GAP2 RBCK1 RBM25 RBM47 RCN1 REC8 REEP5 RELCH RERG RETREG2 RGL2 RHBDD2 RHOC RHOD RIC3 RIMBP2 RNF187 RNF213 RNH1 RNPEPL1 ROCK1 RPRD1A RPRD2 RRBP1 RSAD1 RTL8C RTN3 RTN4RL2 RTRAF RXRA S100A11 S100A6 SAMD4B SCAF1 SCAF8 SCARA3 SCARB1 SCCPDH SCG3 SCGN SDC3 SDF4 SEC24B SELENON SENP6 SERBP1 SERP1 SERTAD2 SERTM2 SETD1B SF3A1 SF3A2 SF3B5 SH2B1 SH3GLB1 SH3KBP1 SHARPIN SHB SHFL SHISA5 SIX2 SKIC3 SLC10A3 SLC12A7 SLC16A9 SLC25A22 SLC35B1 SLC43A1 SLC6A6 SMIM32 SMOX SNF8 SNRNP27 SNRPN SNTA1 SOD2 SOX4 SP3 SPHK2 SPINDOC SPINT1 SPINT2 SPTBN1 SREBF2 SRF SRP9 SRPRA SSBP4 SSRP1 SST STARD10 STAT1 STAT2 STAT6 STK24 STK25 STMN2 STUB1 SULF2 SUMO3 SUN2 SYNGAP1 SYT7 TACO1 TAP2 TASOR TATDN2 TAX1BP3 TBC1D16 TBCC TBL1X TBL1XR1 TCERG1 TENT5A TESK1 THAP11 THOP1 TIAL1 TIGD5 TLE5 TM7SF2 TM9SF3 TMCO1 TMED4 TMEM120A TMEM132A TMEM183A TMEM190 TMEM200C TMEM238 TMEM37 TMSB10 TMSB4X TMUB1 TNIP1 TOLLIP TOMM70 TOX3 TPD52L2 TPGS1 TRAF7 TRAPPC5 TRIB1 TRIM14 TRIM25 TRIP12 TRNP1 TSC22D3 TSHZ1 TSPAN3 TSPAN7 TSPYL1 TSR3 TSSC4 TTC3 TTC9 TTR TTYH3 TUBA1B TUSC1 TUSC3 UAP1 UBA52 UBE2D3 UBE2H UBE2L6 UBE2Q1 UBE2QL1 UBE2R2 UBE3C UBL3 UBL7 UBN1 UBR5 UBXN1 UBXN6 UFM1 ULK1 UNC119 UNC13B UNC5D USF2 USP18 USP9X VAC14 VAMP2 VASP VAT1 VEGFB VGF VIL1 VMA22 VPS28 VPS53 VPS54 VRK3 VTN VWA1 WASL WDR24 WDR26 WDR33 WHAMM WIPI2 WIZ WSB1 XRCC1 XRRA1 YJU2B YPEL2 YWHAE YY1 ZBTB46 ZC3H7B ZCCHC3 ZFHX3 ZFP36L2 ZFTA ZMYM2 ZNF219 ZNF254 ZNF362 ZNF414 ZNF444 ZNF467 ZNF579 ZNF703 ZNF706 ZNF768 ZSCAN18

Column: mmc5.xlsx-Sheet1-Table_11_MDA5627_-_48_h_control_vs_IFNα
Genes (1699): AAMP ABAT ABCA3 ABCG1 ABHD12 ABHD14B ABHD15 ABHD16A ABL1 ACACA ACD ACLY ACP2 ACTB ACTG1 ACTN4 ACTR1B ACTR2 ADA2 ADAM10 ADAR ADCY1 ADCYAP1 ADIPOR1 AFF4 AGFG1 AGO2 AGPAT1 AGPAT3 AGPAT5 AGRN AGT AGTRAP AHCY AHDC1 AHR AIG1 AK1 AKAP8L AKAP9 AKIRIN1 AKR7A2 AKT1S1 AKT3 ALDH1A1 ALDH2 ALKBH7 AMACR AMBRA1 AMDHD2 AMOTL1 ANAPC11 ANAPC15 ANAPC16 ANAPC5 ANKFY1 ANKH ANKHD1 ANKRD11 ANKRD13D ANKRD17 ANXA5 ANXA6 AP1S1 AP2A1 AP2A2 AP3B1 APBB1 APEH APLP1 APMAP APOL2 APOL6 APPL1 APRT ARB2A ARF5 ARF6 ARFGAP2 ARFGEF3 ARGLU1 ARHGAP1 ARHGAP35 ARHGAP5 ARHGEF10L ARHGEF9 ARID4B ARL3 ARL5B ARL6IP4 ARL6IP5 ARLN ARMC8 ARMCX1 ARPC1B ARPC3 ARPP19 ARRB1 ARRDC3 ARX ASAP1 ASB1 ASCC3 ASH1L ASPHD1 ASPNAT ASS1 ATAD1 ATG4B ATIC ATOSA ATP11B ATP13A3 ATP1B1 ATP1B2 ATP2A3 ATP5F1A ATP5F1B ATP5F1D ATP5F1E ATP5MC1 ATP5MC2 ATP5MC3 ATP5ME ATP5MF ATP5MG ATP5PB ATP5PD ATP6AP1 ATP6V0B ATP6V0C ATP6V0D1 ATP6V1B2 ATP6V1F ATP6V1H ATP9A ATRAID ATRN ATRNL1 ATRX ATXN7L3B AURKAIP1 AUTS2 AZI2 B2M B3GAT1 BAG1 BAG6 BAK1 BANF1 BAZ1B BBLN BCAP31 BCAS2 BCAS4 BCAT2 BCL2L1 BCL7B BCOR BDP1 BECN1 BEX2 BEX3 BHLHE41 BICDL1 BIN1 BLMH BLOC1S1 BLOC1S2 BMF BMI1 BNIP3L BPNT2 BPTF BRD1 BRD10 BRD2 BRD3OS BRD4 BRINP3 BRPF3 BRSK1 BRWD3 BSCL2 BSG BST2 BTBD7 BTN3A2 BUB3 BZW2 C11orf58 C12orf57 C1GALT1 C1QL1 C1orf122 C21orf58 C2CD2L C2CD5 C4orf33 C6orf136 C6orf62 CACFD1 CACNA2D2 CACUL1 CADM1 CALB2 CALD1 CALM3 CALR CALU CALY CAMK1D CAMK2B CAMK2N1 CAMTA1 CAND1 CAPN1 CAPN2 CAPRIN1 CAPZB CARHSP1 CASP3 CAST CASTOR2 CBFA2T2 CBLN1 CBX4 CBX5 CBX6 CCDC124 CCDC149 CCDC50 CCDC59 CCDC8 CCDC85B CCDC9 CCKBR CCNB1IP1 CCND2 CCNDBP1 CCNG1 CCNI CCNL1 CCNY CCS CCSER1 CCSER2 CCT3 CCT5 CD151 CD164 CD24 CD276 CD2AP CD46 CD47 CD59 CD63 CD68 CD74 CD81 CD99 CDC42BPB CDC50A CDH1 CDIPT CDK16 CDK18 CDK5RAP2 CDKN1A CDKN1C CDS2 CEACAM1 CEBPG CEBPZOS CELF1 CEP164 CEP350 CERK CERS4 CERT1 CETN2 CFL1 CFLAR CGGBP1 CGN CHCHD5 CHD2 CHD8 CHD9 CHGA CHGB CHID1 CHLSN CHM CHMP2A CHMP3 CHMP4B CHMP5 CHP1 CHPF CHPF2 CHST9 CIAO2B CIB1 CIRBP CKAP4 CKB CLCN5 CLCN7 CLDND1 CLIC1 CLIP3 CLN3 CLN8 CLSTN3 CLTA CLU CMPK2 CMTM4 CMTR1 CNDP2 CNGA3 CNIH2 CNNM3 CNP CNPY3 CNTRL COA3 COG3 COG7 COL4A5 COL4A6 COL5A2 COMMD6 COPB1 COPS6 CORO1B CORO7 COX14 COX16 COX17 COX4I1 COX6B1 COX6C COX7A2 COX7A2L COX7C COX8A COXFA4 COXFA4L3 CPE CPEB2 CPNE1 CPSF7 CRAMP1 CREBL2 CREBZF CRIP2 CRK CRKL CRY2 CRYBA2 CRYL1 CSDE1 CSNK1E CSNK2A2 CST3 CSTB CSTF2T CSTPP1 CTDSPL CTNNBIP1 CTNND1 CTNND2 CTSA CTSB CTSD CTSL CUL7 CUTA CUX1 CXCL12 CXCL16 CXXC4 CXorf38 CYB5B CYB5D2 CYBA CYFIP1 CYFIP2 CYP4V2 CYP51A1 CYSTM1 CYTH1 DAB2IP DACH2 DAP DAP3 DBI DBNDD2 DCAF15 DCAF16 DCDC1 DCTD DCTN2 DCTN3 DCTN4 DCX DCXR DDB1 DDR1 DDT DDX1 DDX24 DDX5 DDX60 DDX60L DEAF1 DENND11 DHCR24 DHRS2 DHX36 DIDO1 DLG4 DLL4 DMAC1 DMAP1 DNAJA1 DNAJA3 DNAJB11 DNAJC10 DNAJC12 DNAJC5 DNAJC7 DNM2 DNPEP DNPH1 DNTTIP2 DPH5 DPM1 DPP7 DPYSL2 DR1 DST DSTN DTNA DTX3L DUS1L DUSP1 DUSP10 DYNC1H1 DYNC1I1 DYNLRB1 DYRK2 DZIP3 ECE1 EDC3 EDEM2 EDEM3 EDIL3 EEF1A2 EEF1AKMT2 EEF1B2 EEF1G EEF2 EEIG1 EFNB3 EFR3A EGR1 EI24 EIF1 EIF1B EIF2AK2 EIF2S3 EIF3A EIF3F EIF3H EIF3J EIF3K EIF3L EIF4A2 EIF4B EIF4EBP2 EIF4G1 EIF4G2 EIF6 ELL2 ELOB ELOVL1 ELP5 EMC10 EMC7 EMC9 ENO1 ENO2 ENPP2 ENSA ENTPD6 EP300 EPAS1 EPB41L4B EPCAM EPN1 EPS15L1 EPSTI1 ERAP1 ERO1A ESD ESF1 ESRP2 ETFB ETV6 EVA1B EWSR1 EXOC2 EXOC3 EXOC6 EXOSC10 EXT1 FAAP20 FADS2 FAF1 FAM162A FAM20B FAM219B FAM241B FAM53C FAR1 FARP1 FASN FASTKD2 FBL FBRS FBRSL1 FBXO2 FBXW11 FBXW2 FBXW5 FDFT1 FDPS FEV FKBP1B FKBP8 FLNB FLYWCH2 FMR1 FNIP1 FNIP2 FNTA FOS FOXA1 FOXP1 FOXP4 FTH1 FTL FXR1 FXYD3 FZR1 G6PC3 GABARAP GABRB3 GAMT GATD1 GCG GCH1 GCHFR GCNT1 GCNT3 GDAP1L1 GDF11 GDI1 GGA2 GHITM GIPC1 GLIS2 GLUL GLYCTK GMDS GNAQ GNB1 GNB2 GNG10 GNG2 GNG4 GNL1 GNL3 GNL3L GOLM2 GOPC GPAA1 GPAT4 GPATCH2L GPBP1 GPBP1L1 GPC1 GPC3 GPC4 GPI GPKOW GPR107 GPRASP1 GPRIN1 GPS1 GPS2 GPX3 GPX4 GRAMD1A GRAMD4 GRHPR GRINA GRIPAP1 GRN GSTM3 GSTP1 GTF2F1 GTF2I GTPBP1 GTPBP2 GUK1 GYG2 H1-0 H1-2 H2AJ H2BC21 H3-3A HADHA HAGH HAGHL HAX1 HCN2 HDAC1 HDAC5 HDDC2 HDLBP HELZ2 HERC5 HERC6 HES1 HES4 HES6 HEXB HEXD HEXIM1 HIGD2A HINT1 HIPK2 HIPK3 HIRA HMG20A HMGCR HMGN1 HNF1A HNF4A HNRNPA2B1 HNRNPA3 HNRNPD HNRNPDL HNRNPK HNRNPL HNRNPUL1 HOOK1 HOOK3 HOPX HPN HS6ST3 HSBP1 HSD17B14 HSF1 HSH2D HSP90AB1 HSP90B1 HSPA1B HSPA5 HSPA8 HSPD1 HSPE1 HTATIP2 HTATSF1 HTRA1 HUWE1 HYI IBTK ID1 ID2 ID4 IDS IFI27 IFI30 IFI35 IFI44 IFI44L IFI6 IFIH1 IFIT1 IFIT3 IFIT5 IGF2R IGFBP2 IGFBP5 ILF2 ILRUN IMPDH2 INA INO80D INSM1 INSR INTS3 INTS6 INTS7 IP6K1 IP6K2 IREB2 IRF2BPL IRF6 IRF9 IRGQ IRX1 ISG15 ISG20 ISL1 ISOC2 ISY1 ISYNA1 ITGA3 ITGAV ITM2B ITM2C ITPKC ITPR3 ITPRID2 IWS1 JARID2 JAZF1 JMJD1C JTB JUNB JUND KANSL1 KANSL3 KCMF1 KCNH2 KCNJ6 KCNMA1 KCNT2 KCTD13 KCTD16 KCTD3 KDM2A KDM3B KDM4A KDM5B KDM5C KDM6A KHDRBS1 KHSRP KIAA0513 KIAA1191 KIDINS220 KIF12 KIF1B KIF5B KIF5C KIFC3 KLF4 KLHDC3 KLHDC8B KLHL15 KLHL2 KLHL36 KMT2C KMT2E KMT5B KPNA4 KRR1 LAMP2 LAMTOR2 LAMTOR4 LAMTOR5 LAP3 LAPTM4A LARP1 LARP4 LASP1 LATS1 LCORL LDOC1 LEMD2 LENG8 LEPROTL1 LETMD1 LGALS3BP LGMN LIMD1 LINGO1 LLGL2 LMAN1 LMAN2 LMBRD1 LMX1A LNPEP LONP2 LPCAT1 LRCH2 LRCH4 LRIG3 LRP11 LRP3 LRPAP1 LRRC41 LRRN2 LSM10 LSM4 LSM7 LSR LUC7L LUC7L2 LY6E LY6H M6PR MAB21L4 MACROD1 MACROH2A2 MAD2L1BP MAGED1 MAGED2 MAL2 MALSU1 MANBA MANEAL MAP1B MAP1LC3A MAP2 MAP2K7 MAP3K15 MAP3K4 MAP6 MAP9 MAPK14 MAPK1IP1L MAPK3 MAPK8IP1 MAPK8IP2 MARCHF7 MARCHF9 MARCKSL1 MAT2A MAVS MAX MBD2 MCFD2 MCL1 MCRIP1 MDH2 MDK MDM4 MED1 MED17 MED8 MEGF8 MEIS1 METRN METTL26 METTL9 MFAP2 MGAT4B MGST3 MIA3 MICAL3 MICOS10 MIEN1 MIER1 MIF MIPOL1 MKLN1 MLLT6 MLYCD MMP15 MMP24OS MNX1 MOV10 MPC1 MPC2 MPP1 MPPE1 MPRIP MPST MRTFB MSI2 MSMO1 MT-ATP6 MT-CO1 MT-CO2 MT-CO3 MT-CYB MT-ND2 MT-ND3 MT-ND4 MT-ND4L MT-ND5 MTA1 MTCH1 MTCH2 MTCL2 MTCL3 MTDH MTERF4 MTHFR MTLN MTMR1 MTMR3 MTMR9 MTSS2 MVB12B MVD MX1 MYD88 MYDGF MYG1 MYH10 MYH14 MYL6 MYL6B MYO16 MYO18A MYO19 MYO3A MYRF N4BP1 N4BP2L2 NAA38 NAAA NACC1 NAPA NAT14 NAXE NBEA NCALD NCAPH2 NCBP3 NCK2 NCOA4 NCOA6 NCOR1 NCS1 NCSTN NDEL1 NDST1 NDUFA11 NDUFA13 NDUFA2 NDUFA3 NDUFA7 NDUFAB1 NDUFAF3 NDUFAF8 NDUFB10 NDUFB5 NDUFB6 NDUFB7 NDUFB8 NDUFB9 NDUFC2 NDUFS5 NDUFS7 NEBL NECAB2 NECTIN2 NECTIN3 NEDD8 NEFM NEK7 NELFCD NENF NETO1 NEURL1 NF1 NFATC4 NFKBIZ NFX1 NGDN NGRN NHERF1 NHP2 NHSL3 NICOL1 NIPSNAP1 NKTR NKX2-2 NME2 NME3 NME4 NMNAT2 NMT1 NNT NONO NOP53 NOP58 NOVA2 NPC2 NPDC1 NPLOC4 NR1D2 NR3C1 NR4A1 NR4A3 NRAS NRBP1 NREP NRSN2 NRXN1 NSA2 NSD1 NSMF NT5C2 NT5C3A NT5DC2 NUB1 NUFIP2 NUS1 NYAP1 NYNRIN OAS1 OAZ1 OAZ2 OCIAD2 OCLN OGFR OPTN ORAI2 ORMDL1 OS9 OSBP OST4 OXA1L OXCT1 P3H3 P3H4 P4HTM PACSIN2 PAF1 PAFAH1B1 PAFAH1B2 PAM PAPSS2 PARK7 PARP10 PARP12 PARP14 PARP9 PARVB PATJ PATL1 PAX6 PBRM1 PBX2 PBXIP1 PCBD1 PCBP4 PCDH10 PCGF2 PCGF3 PCGF5 PCM1 PCNX1 PCSK1 PCSK1N PCSK2 PCYOX1 PDGFA PDIA3 PDIA5 PDIA6 PDLIM4 PDXK PEG10 PELI3 PEPD PERP PFDN5 PFDN6 PFKP PFN2 PGCKA1 PGD PGF PGLS PHACTR4 PHF1 PHF12 PHF23 PHKB PHLDB3 PHPT1 PI4KB PIGP PILRB PIN1 PINK1 PITPNM1 PITPNM2 PKD2 PKIB PKM PLA1A PLA2G12A PLAGL2 PLCB1 PLCG1 PLEKHA6 PLEKHF2 PLEKHG6 PLIN3 PLP2 PLPP3 PLPPR2 PLS3 PLSCR1 PLXNA1 PLXNA2 PLXNB2 PLXND1 PMAIP1 PML PMVK PNMA1 PNPLA2 PNPLA7 PNPT1 PNRC1 PNRC2 POGK POLD2 POLR1D POLR2A POLR2G POLR2I POLR2L POM121 PPIB PPM1B PPM1K PPP1R15B PPP2R5B PPP4R3A PPT1 PRAF2 PRAG1 PRDX2 PRDX4 PRDX5 PRKAA1 PRKACA PRKAR1A PRKAR2A PRKCG PRKD2 PRMT1 PROX1 PRPF3 PRPF38A PRPF40A PRR12 PRRC2A PRRC2C PRRG2 PRXL2A PSAP PSD PSEN1 PSMA3 PSMB4 PSMB5 PSMB8 PSMD8 PSME1 PSPC1 PTBP3 PTK2B PTOV1 PTPRK PTPRN PTPRN2 PTPRS PVR PXDN PXN PYGO2 QARS1 QDPR QPRT QRICH1 R3HDM4 RAB11B RAB11FIP1 RAB13 RAB18 RAB1B RAB25 RAB26 RAB3B RAB3C RAB3GAP1 RAB4A RAB5A RAB5B RAB8A RABAC1 RABEP1 RABGAP1L RABGGTB RABL6 RAC3 RACK1 RAD21 RAD23A RALGPS1 RANBP3 RANGRF RAP1GAP RAP2C RAVER1 RBBP6 RBCK1 RBM10 RBM15B RBM17 RBM25 RBM3 RBM33 RBM6 RBP1 RCAN2 RCN1 REC8 REEP3 REEP5 RERE RETREG1 REXO2 RFX3 RFX5 RGL2 RGS2 RGS4 RHOA RHOB RHOC RIC3 RIGI RIMBP2 RIMKLB RIMS2 RIPK1 RLIM RNASE4 RNASEH2C RNASEK RNF11 RNF169 RNF19B RNF208 RNF213 RNF31 RNF4 RNF40 RNH1 RNPS1 ROMO1 RPRD1A RSAD2 RTF1 RTL5 RTL8B RTL8C RTN2 RTN3 RUNDC3A RUSF1 S100A10 S100A11 S100A13 S100A6 S100PBP SACK1F SAMD5 SAMD9 SAMHD1 SAP18 SAP30BP SAP30L SARM1 SAT2 SCAMP2 SCAND1 SCARB2 SCG5 SCGN SCLT1 SCP2 SCRN2 SDHAF4 SDK2 SDR39U1 SEC11A SEC14L1 SEC23IP SEC24C SEC24D SELENOH SELENOK SELENON SELENOW SEM1 SEMA5A SENP2 SENP6 SEPHS2 SEPTIN9 SERF2 SERINC2 SERPINF2 SERPINI1 SERTM2 SESTD1 SEZ6 SEZ6L SEZ6L2 SF3A2 SF3B3 SFXN1 SFXN5 SGCE SGPL1 SGSM2 SH3BGRL3 SH3YL1 SHFL SHISA5 SHOC2 SIL1 SIN3A SIPA1L1 SIRT2 SKI SLC12A7 SLC16A2 SLC18A1 SLC22A17 SLC25A1 SLC25A11 SLC25A23 SLC25A25 SLC25A28 SLC25A3 SLC25A36 SLC25A39 SLC25A5 SLC25A6 SLC26A11 SLC29A4 SLC30A8 SLC35B1 SLC35F6 SLC38A7 SLC39A7 SLC43A1 SLC43A3 SLC49A4 SLC6A6 SLC7A1 SLC7A2 SLC9B2 SLC9D1 SLCO3A1 SLITRK1 SMAD2 SMAD3 SMAD5 SMARCA5 SMARCD1 SMARCE1 SMCHD1 SMDT1 SMG5 SMIM15 SMIM32 SMTN SND1 SNF8 SNRPD2 SNU13 SNX1 SNX13 SNX14 SNX17 SNX19 SNX6 SOCS6 SOD2 SOS2 SOX4 SP100 SP110 SP2 SP3 SPATC1L SPATS2L SPECC1L SPEN SPG11 SPG7 SPTAN1 SPTY2D1 SQSTM1 SRCAP SRF SRP54 SRP9 SRRM1 SRSF12 SRSF3 SRSF9 SSR4 SST SSTR2 ST6GALNAC6 STAG1 STARD10 STARD3NL STAT1 STAT2 STAT5B STC1 STMN2 STMP1 STRAP STUB1 STX17 STX1A STXBP2 SUCO SULF2 SUMO2 SUMO3 SUN2 SUPT16H SUPT6H SYMPK SYNRG SYT13 SYT4 SYT7 SYTL1 SZRD1 TADA3 TAF10 TAGLN3 TAP1 TAP2 TAPBP TATDN2 TBC1D15 TBC1D16 TBCB TBCC TBL1X TCERG1 TCN2 TDRD7 TENM4 TENT5A TERF2IP TEX2 THAP6 THUMPD1 TIA1 TIMCC TIMM10 TIMM13 TIMM17B TIMP1 TIMP2 TJP1 TLE5 TLK1 TLN1 TM4SF4 TM9SF2 TM9SF4 TMBIM1 TMCO1 TMED1 TMED3 TMED4 TMED8 TMEM141 TMEM147 TMEM181 TMEM183A TMEM184B TMEM190 TMEM205 TMEM208 TMEM248 TMEM256 TMEM259 TMEM50A TMEM59 TMEM62 TMSB10 TMSB4X TMX4 TNFSF10 TNKS TOB1 TOM1L1 TOMM20 TOMM22 TOMM7 TPH1 TPRG1L TPST2 TRA2A TRAF7 TRAP1 TRAPPC5 TRAPPC6A TRAPPC9 TRIM14 TRIM2 TRIM21 TRIM24 TRIM25 TRIM26 TRIM5 TRIM56 TRIP12 TRIR TSHZ2 TSPAN1 TSPAN13 TSPAN3 TSPAN7 TSPYL4 TSTD1 TTC17 TTC3 TTLL5 TUBA4A TUBB2B TUFM TUSC3 TUT4 TXLNA TXNDC11 TXNDC15 TXNDC5 TXNIP TXNL4A TXNRD1 UAP1 UBA1 UBA3 UBA52 UBA6 UBA7 UBE2H UBE2L6 UBE2Q2 UBE2V1 UBE3A UBE4B UBL3 UBR2 UBXN2A UBXN2B UCK1 UCP2 UFC1 UGGT2 UNC13A UNC13B UNC93B1 UNK UQCC1 UQCC2 UQCR10 UQCR11 UQCRB UQCRC1 UQCRC2 USF2 USP14 USP15 USP18 USP25 USP33 UXT VARS1 VAT1 VCL VCPIP1 VEGFA VEGFB VIL1 VIM VKORC1 VMA22 VMP1 VPS13B VPS26B VPS28 VPS37A VPS39 VPS4A VSTM2L VTN VWA1 VWA5B2 WASHC4 WDFY1 WDR13 WDR33 WDR83OS WEE1 WFDC2 WHAMM WIPF2 WLS WNK1 WNT4 WSB1 WSB2 XAB2 XIAP XKR7 XPNPEP1 XRN1 YBX1 YEATS2 YIF1A YIPF3 YJU2 YKT6 YTHDC1 YTHDF2 YWHAE YWHAQ YY1AP1 ZBTB10 ZBTB4 ZC3H15 ZC3H3 ZC3HAV1 ZCCHC2 ZDHHC2 ZDHHC20 ZFAND1 ZFAND3 ZFP36 ZFP36L2 ZFP91 ZFYVE9 ZMAT3 ZMIZ2 ZMYND11 ZNF121 ZNF146 ZNF224 ZNF263 ZNF264 ZNF3 ZNF33A ZNF362 ZNF410 ZNF467 ZNF512 ZNF512B ZNF544 ZNF580 ZNF608 ZNF609 ZNF638 ZNF644 ZNF655 ZNF687 ZNF706 ZNF75A ZNF83 ZNFX1 ZNHIT1 ZNRF2 ZRANB1 ZRANB2 ZSCAN18 ZSCAN26 ZSWIM7 ZSWIM9
